Paper: PMC6787028 (part 1 of 5)
Source: Rummagene, which extracts columns of genes from supplementary tables. Genes are given as human symbols even where the study used another organism, and not in the table's order.

Column: 41467_2019_12518_MOESM7_ESM.xlsx-METTL3_all_splicing_MISO-geneName
Caption: To this end, we examined changes in all predicted exon–exon and exon–intron boundaries (using MISO**4**)  Supplementary Data 4
Genes (1142): ARL6IP4, CSF1, CFAP97, FAM53B, THAP3, TLCD5, UPF3B, BCL2L13, PSMB8, TRMT112, LSM14A, CHURC1-FNTB, ARAP1, RPL22L1, STPG4, DNMT1, YIPF2, RPLP0, RPS15A, YIF1A, RPL17-C18orf32, CNIH1, MS4A3, STUB1, BRAT1, EIF4G2, YIPF3, SULT1A4, RPUSD3, C1QL4, ATF5, SCART1, FNBP4, GUK1, PPM1A, UBR5, UBAP2L, PXT1, IMP4, CNPY3, HYI, IL16, RPS6KC1, ARHGEF10, PTMS, SLC25A36, ALS2CL, ATP5F1D, CIB1, MRPS21, EEF1D, PTPMT1, CCDC14, OGG1, TTC17, SPATS2, ELOC, MYB, SETD5, RNPEP, RPS21, UBA52, SLC37A4, KLHL8, PINK1, ANKRD13D, MGAT5, MED24, MYLK3, M6PR, TM2D2, MCM8, ST7L, SPATA13, TAPBP, KARS1, FAAP100, TRIM68, UROD, ELK1, AAMP, MICAL1, METTL15, UQCRB, SNX21, LGALS9, OSCAR, DMTF1, ADPRM, PROS1, VTI1B, CTBS, RPS27, LYRM2, CCER2, LRR1, OSBPL8, DNAJB2, SAMD14, AKIRIN1, MUTYH, PNRC2, CYC1, PTK7, BCS1L, RBM12, U2SURP, CLK1, PUS1, GOT2, DMAP1, PUM2, ROPN1B, NOL4L, NAA60, CTDP1, SEPTIN4, RNF138, IFT46, YBEY, RBM39, DRG1, PIGT, PPP4R3B, ASCC1, PCBP2, NHERF4, MMP24OS, DNAJB12, CHAC1, CFL2, ATAD3A, RPL28, NUDT8, DHX9, MTSS1, PSMD6, ZNF687, DOCK11, STARD3NL, CEP250, R3HDM1, URI1, RWDD1, DNAJA4, ILF3, PRSS53, KLC1, FAM107B, DTWD1, EMC6, ELF3, RHBDD3, ARHGEF9, NUDT22, CHID1, NBPF14, FIP1L1, ZBTB7B, MPDU1, DNAJC12, CENPN, TAF6, DCTD, PROSER1, CDK5RAP3, POLDIP3, EP400, RIMKLB, SKA2, UQCRH, UCHL5, MYL6, GFI1B, HMGA1, RBM3, NISCH, STAT2, ABCC4, BRD2, HNRNPDL, G3BP1, UBE2D3, ADAMTSL4, PFKL, DNM2, EI24, KIFC3, DDO, KCTD10, MGST1, RREB1, KNCN, GALNT7, SDR39U1, TMEM230, STAT5A, PTGER1, RPLP1, IKBKB, VPS26A, NAB1, MIIP, NRBP1, CHCHD4, SF1, METTL3, MTG2, BAG6, MYO19, WIZ, C20orf96, RFNG, GPS1, IPPK, ITGB1, DSC3, EXOC7, USP8, PIGA, CBS, ARMC10, RTN4, SRRM1, SCNM1, PRPF38A, ZBED11, MRPS14, AHSA1, DDX39B, SNRNP70, ASB16, CERS5, UGP2, E2F6, MORF4L2, TSTD1, PRPF38B, DGUOK, PCCB, SEC31A, PAM, SMYD2, CCNL1, PSMA1, DNM1L, RPS20, NKRF, NRF1, DAGLB, DDX41, PFDN6, MBNL1, AMHR2, HNRNPLL, CAMK1, TKT, CLSTN1, EDC3, WNK1, RXRB, SLC25A19, RRBP1, PACRGL, PLOD3, ANKRD40CL, CBR4, HNRNPU, NDE1, CNOT1, TPRA1, IGFLR1, RBM33, LRRC57, STAR, NBEAL2, ANKMY1, GTPBP6, PTPRA, GATAD2A, PCGF3, TFRC, NIPSNAP3B, PRMT5, ZSCAN16, RBMXL1, DIP2A, ATP5PB, SDHA, KLHL6, MIS12, MSTO1, CEP78, RGL2, AP1G2, PDLIM2, ARGLU1, HNRNPC, BCLAF1, DBNL, UQCC6, INTS11, TENT2, APLP2, WHR1, PCLAF, BORA, SNX19, DAP3, TAF1C, CKLF-CMTM1, ROBO3, NENF, TMEM126B, PPIL3, ATXN2, ATG13, GNG10, AFG2B, TCF3, NFATC4, NASP, KLHL41, SLC35A3, MLLT10, MTIF2, ADGRG3, TMC6, ANKRD17, OGDH, PCNP, PTRH2, INTS12, PKD1, UBE2I, DEK, LIMCH1, TAF1A, FAM193B, DGAT1, NDEL1, CLINT1, TRIM10, PUS3, NT5C2, CIZ1, SNRPE, TOR2A, EIF3B, PKP4, AAGAB, VMP1, PTPRF, ZNF195, TSPAN3, HMMR, ITGAE, MLXIP, NME4, MTURN, SLC75A1, F13B, BAP1, SUPT20H, TEX264, POLR2J3, CACNB3, TSSC4, TOMM6, KAT5, MAN2A2, PRICKLE1, GOLIM4, EMG1, RPL13, PKM, BPTF, CEP57L1, RASSF5, SFPQ, METTL23, PDCD2, MR1, RFFL, ZNF207, ARAP3, ABCB8, ERBIN, TCEAL9, POC1B, P2RX1, LRP8, SCARB1, HYOU1, CELSR3, EIF3M, SSBP1, INTS6L, TIMCC, UBASH3A, EBPL, PRUNE2, BAHD1, MRPL55, HECTD1, MRPL51, EIF4G3, KLHL42, AZIN1, PREPL, LYPLA1, POFUT2, CD151, GNL1, PRKAR1A, XRCC3, ACRV1, PPCDC, RBM23, GUCD1, HIRIP3, GAS2L1, NAA50, CCT4, ADPRH, NUP88, GRTP1, CCDC169-SOHLH2, YY1AP1, FREM1, HMBS, PDLIM7, PICALM, DST, CCNDBP1, COPE, CLEC16A, NCOA1, CSNK1A1, PAPOLA, PIK3CB, SMN2, PFN2, MPI, KMT2E, ZMYND8, ATXN2L, TIMM9, PTCD3, MTRR, NUMA1, CUTA, SIGIRR, CYREN, DDX17, NONO, MUS81, SERPINB1, UBE2V1, TUBA1A, ICAM4, ABI1, MBD1, ACAD8, PHF12, ATP5PF, GATD1, ARHGEF39, REX1BD, RSRP1, NSUN4, WSB1, TRIQK, CCDC138, DDX51, ABTB1, ACAP1, DZIP1, AKT1, NARF, IDH2, RAP1B, GIPC1, RNF24, ZNF639, ZNF75A, TIAL1, RCC1, ETFA, STAT6, TCEAL8, BCL2L11, STK38, ST6GALNAC1, AQP10, PHLDA1, WDR6, CLK2, CENPT, H2AZ2, LIME1, NRL, RBM4, MECP2, MAX, C18orf32, QRICH1, SLBP, SLC29A1, P3H1, GTF2H2C, SRSF6, EIF2S2, APOM, CDK12, PLAG1, DAP, ALDOA, KDM5A, TSC22D4, CNOT6, SRP19, HIPK3, CSDE1, ISYNA1, DUSP23, BCL3, FDPS, CD164, FYRD1, WDR27, ETS2, HLA-A, SREK1, HAT1, PCM1, ZDHHC20, TM7SF2, OSBPL9, AMPD2, MXRA7, SNX17, AKT2, EIF4G1, ARIH2, CTNNB1, LIPC, CHD1, MCUB, CHRNA3, NOSTRIN, SDAD1, NIPBL, STRA8, ITGB1BP2, EDF1, SNX5, SHMT2, VPS29, TOLLIP, COASY, BFAR, CERS2, ARID1B, MICAL2, NUBP2, CHTF8, BOD1L1, PPP1R35, RNF34, MAPK8, BSDC1, VPS28, PPCS, C1orf52, RAB24, TASOR2, SLC25A17, NDUFB11, CUL5, STX5, NUP85, NFATC1, GTPBP2, DBI, ARHGAP25, WDR25, RECQL, RAPGEFL1, HBS1L, FAM161B, GGA2, SS18, SEPTIN8, CFAP298, EPB41L2, INO80E, SINHCAF, CD300A, EIF4B, AEBP2, B3GNT8, TULP3, ADA, SUGP2, C1S, WARS1, MAGOHB, HMCES, INTS14, USP33, TRPC1, CCDC107, EIF4EBP3, DCAF11, EIF2A, STEAP3, NPIPA5, STK40, SLC30A5, ZDHHC6, RDH13, SLC5A6, NUCB2, HLA-DMA, METTL1, INF2, CIAO2A, PATZ1, PRC1, FBXW11, ZNF83, USP45, ACTR6, TRIP12, CHFR, EIF1AD, KRIT1, ARHGAP9, SMPD4, CDK4, TMEM263, NAGK, UBE2K, CSTB, HAX1, NIF3L1, ANKHD1, WASF1, SLC41A3, CTNND1, TSPAN31, GON4L, SMARCA4, ANXA5, RBM27, CACNG3, GCSH, ACADM, SMARCA2, TJAP1, NFE2L1, EIF3E, CEBPZOS, LRRC42, TRA2A, TCOF1, CCDC25, GYPA, CCT7, FKBP8, NCK2, GMPR2, WDR44, UNC119, AMIGO3, DIABLO, SLMAP, ETS1, CELF2, HMG20B, STAB1, SYTL1, BRCA1, VEGFA, MINDY3, TOPBP1, HNRNPH2, UBL7, U2AF1, RPL10A, PRR5-ARHGAP8, EAF2, SRSF7, TBL1XR1, RFWD3, TRIM37, BCL7B, EIF5B, CARD8, NCOR2, MGA, MLH1, IPO9, NFKB2, TTC3, RNF19A, MYLK, AP2M1, KTN1, RRM1, CLDND1, RPS2, CCDC81, NEK6, DUS1L, SLC29A2, PIM2, TASOR, MCM3AP, CCDC106, MRPL45, FAM111A, MPRIP, ULK3, SRSF3, NAXD, PEA15, FBXL6, RRN3, AGBL2, RPS24, CEP350, RAVER1, TAL1, ERMP1, ATP5MJ, MARCHF2, NEURL1B, SLC35B2, APH1A, CD44, AP2B1, NOL8, XPO6, GAB2, ENO2, SLC35H1, PML, LST1, ATG12, HNRNPL, CDC16, RASSF7, ALDOC, IMMT, CYP2D7, PRRT2, LAMP2, ADGRE2, B4GALT3, ACIN1, SERPING1, TRIM5, SPHK2, CD33, NDUFV3, RPS9, TCEAL4, MRPS25, NMRAL1, NCOR1, PARP10, ACACA, SLX9, ERP29, CALML4, NRM, NT5M, SPNS1, HACL2, DPY30, NAP1L4, SLC25A37, HAGHL, TMEM94, UBXN1, SLC30A3, PTER, DAZAP2, CCDC18, CHCHD7, ATPSCKMT, ANPEP, SLC3A2, ALG6, TRA2B, FBXL4, PRR13, YWHAZ, HRAS, ARRDC1, ITM2C, EIF1, JMJD6, ADGRG1, F5, MOK, TNIP1, TOR3A, UBE2G2, MBNL2, PSD4, LARP4, TSSK6, INTS2, XPNPEP1, SRSF1, IL21R, RAB34, MAN2C1, SNF8, NUMB, CA1, ISLR, PTGES3, GAK, FAM135A, TUG1, PTK2, COX6C, NCKAP5L, MAP7D1, IFITM3, KMT2C, KCNS1, DNLZ, RUNX1, MTRF1L, TSC22D2, HNRNPAB, MT1X, MTNAP1, SOD2, PHPT1, IDI1, KRI1, ANXA11, DAXX, ANKRD49, CLASP1, ZNF317, RGPD5, EPB41, THAP5, CUL7, ASMT, PABPC1, ITGB4, TFDP1, ITPRID2, CASP8, ZWINT, DIAPH1, ITPA, EML3, MIA2, TMEM175, ANKRD10, P4HB, CIC, RO60, ATF4, STX16, STK25, ZBTB44, METTL6, GAPT, RWDD2B, CNRIP1, GNE, UHRF2, GUSB, CCDC167, USPL1, MICALL2, MPIG6B, FLNA, MPG, GABPA, PCID2, PRSS57, SAP25, DDX5, PDGFC, TOMM40, ZMIZ1, ZNF197, MGME1, PPM1B, CCM2, CCDC117, TPD52L2, SSX2IP, TRERF1, OCIAD1, CANX, ACSF3, FARSB, IFRD2, FXR1, CDV3, ATP8B2, KSR1, RHBDD2, LCN2, CENPE, STRBP, GLRX, AK2, ADGRE5, ARHGEF2, GYS1, FBXO9, DDX19A, SMIM26, UBA1, TRPT1, FHDC1, APEX1, YY1, PRR3, MACROH2A1, HUWE1, ACTR3, QKI, RNF44, ISOC2, TANGO2, FASTK, HNRNPH1, FBXO7, FHL2, TMEM18, BID, SLC17A9, ZDHHC7, ZSCAN26, JTB, HOXB3, RNH1, FGFR1OP2, PHF1, ADCY3, HINFP, RBM19, PCED1A, THOC6, ZNF232, MFF, SNAPC5, COX15, CAAP1, FBXW5, REPIN1, GRB10, AKR7A2, SELP, MCTS2, DPH3, DFFA, TCIRG1, DOK1, CD4, LTBP1, RPS3A, ARMC8, TMEM218, PTBP3, MROH8, KIAA1191, LSM14B, MYZAP, ARL16, RBM14-RBM4, YAF2, NTRK1, IRF2BP2, ZBTB9, TFR2, MATR3, RFC1, SLFN12, PCYT1A, NDUFV1, FKBP10, TMEM39B, GTF2A2, C5orf24, SUMF2, MDK, YDJC, TRPC4AP, CNOT8, PARP8, RNF220, CSNK1D, PLA2G6, CEP95, PFKM, RIN1, CSNK1G3, LETMD1, SDHAF2, TIMM8B, EMSY, ZC3H11A, TNFAIP1, ATP7B, CDNF, IFFO1, NDUFAF1, C11orf58, GRAP2, ZCCHC10, BLOC1S6, MTHFD2, PARK7, CPNE9, CANT1, DPP3, CKAP2L, FZD6, PRKD2, USP19, EHBP1L1, ZFAND3, ZNF605, OXSM, STING1, ARPC4, POLB, ALKBH2, CDC27, MRM2, RDH11, SLC12A6, ODF2, BMP8A, IRAK1, PRKAG1, ABHD14B, DNAJC2, DEF6, LRIF1, SYNRG, PET100, NDC1, SENP5, PLCB2, GPBP1L1, MAP4K4, SFTPB, FAM234A, KDM5C, NIM1K, CAMLG, DCXR, EXO1, MARK3, ANAPC16, CAP1, RPP21, SREBF1, CLDN19, ASTE1, ALAS1, OGT, PIEZO1, MPHOSPH8, WDR4, ZNF480, NCF4, INTS9, PSIP1, ATP6AP1, HNRNPUL1, SLC35F6, ZFAND5, GOLGA2, ACP1, ATE1, GMPPB, MTG1, EPB42, PDCD10, UQCC5, PIGF, LSM2, CMTM5, MRPL43, MFSD11, NUDT16L1, ZFAND6, SCRN2, ITGB1BP1, PCNX4, NCOA5, DLST, ZNF747, NSD2, POLD2, NIT2, SRP14, DHX40, RBCK1, DCLRE1B, ZWILCH, RBIS, MIB2, TSG101, DPAGT1, SENP6, ANKDD1A, MEF2A, FES, SMTN, ANKRD11, STAU2, SCRIB, MELK, NACA, SACK1A, PTP4A2, DMPK, MANBA, PLSCR1, FCGR2A, NOC2L, ABCD4, CCNC, TACO1

Column: 41467_2019_12518_MOESM7_ESM.xlsx-WTAP_all_splicing_MISO-geneName
Caption: To this end, we examined changes in all predicted exon–exon and exon–intron boundaries (using MISO**4**)  Supplementary Data 4
Genes (982): MARK3, STK38, WHR1, SLC17A9, TCF19, POLD2, MGME1, NASP, TMEM68, KTN1, MISO1, CUTA, HDDC2, GNL1, STK25, SUMF2, PNISR, SMIM26, TTC19, KMT5B, STRBP, PML, RPS27, UBA52, GCSH, RAB24, ZCCHC10, ATG12, EIF1AD, IL20RB, HNRNPU, PDGFC, PARP10, ANKRD11, YBEY, CSTB, UBE2D3, METTL23, CDCA7, GTPBP10, IFT46, ITM2C, CYREN, AKT2, CYC1, PCLAF, MANBA, INTS10, SKIL, BAG6, RBMXL1, SUGP2, KLHDC8B, TSG101, CEP78, RPS15A, AP2B1, GPAA1, PDLIM7, CCDC88C, TCEAL9, SAYSD1, ELK3, TRPT1, EIF4G3, PDCD2, SLC43A3, NAT9, CEP250, DMTF1, CDNF, FHL2, ATP5PB, PCED1A, PIK3CD, UQCRH, CCM2, CDV3, TOPBP1, USP45, ERMP1, CCDC117, CCDC142, SEPTIN4, LYRM2, PTK7, IL10RB, DAZAP2, PFKL, RXRB, ETS2, ZNF747, GUCD1, MICALL2, CEP57L1, FES, RBM27, ACSF2, SLX9, PLA2G6, P3H1, MR1, MROH8, NIF3L1, ADIG, TBCE, SCRN2, MYO19, HMMR, FTSJ3, DDX51, FAM151A, DHX9, SLFN12, MRPL55, FIP1L1, C5orf24, IFITM3, PSMB8, PLEKHG4, TSC22D2, NDUFV3, FBXW5, ROPN1B, DPP8, HSDL2, LTBP1, LRRC57, ITPRID2, STX16, RPP21, STING1, GMPR2, ST6GALNAC1, NISCH, DUS1L, ZSCAN16, VEZT, GTPBP1, MOK, HMGN1, HAPLN3, RNF220, CYP2D7, ZBTB9, FNBP1, USF2, TFDP1, RBM4, CPSF4, NDUFB11, ABI1, B3GNT8, OPTN, ZNF232, PLSCR1, OSBPL9, ATP8B2, ANPEP, TFR2, STARD3NL, MYO15A, METTL1, HAT1, MELK, SAP25, SELP, PUF60, LEF1, SKA2, SOD2, FAHD2B, ATF5, NUP88, MTRR, TFRC, RPS20, PWWP2B, PTMS, TJAP1, DAGLB, FNBP4, PET100, WDR53, CMC2, RELL2, UBL4A, MPI, PRR13, GYS1, CAP1, PINK1, ACADM, GLYCTK, LRIF1, TUBA1A, MCEE, QKI, CHFR, ENO2, GRB10, ATXN2, PCMT1, UBE2V1, SPAG4, NDUFAF1, ATP5MF-PTCD1, CD33, NACA, TSR1, ZNF317, RNF216, BRCA1, BTF3, MIIP, GOT2, NIM1K, BABAM1, PTPN6, ELK1, PCBP2, CDK5RAP1, GPN3, CNOT8, SLC50A1, DCAF8, TSSC4, CD44, TOMM40, ITGB1BP2, MLXIP, SUPT20H, CACNG3, USP8, ARHGEF9, EML3, GATD1, IPPK, NCF2, CACNB3, ZDHHC7, D2HGDH, VPS28, ECHDC1, DCLRE1B, MRPL43, RPL17-C18orf32, FCGR2A, ZWINT, FKBP10, ULK3, RHBDL3, RECQL, IRF2BP2, ABCC4, CANX, CCDC85B, IRAK4, MDM2, DNM1L, HMGCS1, POLR2J3, DNAJB2, MAPK1IP1L, IL21R, CIB2, TRIM10, PTPA, ITGAE, SLC18A2, NRN1L, WDR25, PTBP3, BRAT1, TMEM18, NEK6, HP1BP3, RDH11, PRKD2, NBPF1, ARAP1, FXR1, RACGAP1, CFAP298, DFFA, C1QL4, VARS2, POLR2M, SMIM29, AHRR, RNF19A, CPNE1, PTP4A2, APTX, BAHD1, MAN2A2, IL16, STUB1, STK40, CD151, GGA2, DNAJB12, PPP2R5C, ERAP1, RAVER1, PKP4, ZNF687, MTSS1, SCART1, TEX10, ANKZF1, BCLAF1, WIZ, MDK, KDM2B, DONSON, P2RX1, NUMA1, ARL6IP4, NSUN4, F5, TPRA1, PPM1F, VEGFA, PRPF38B, ZNG1A, EI24, LSM14B, ASCC1, SLC29A1, SRP19, TSTD1, TCIRG1, CCNK, ATP2A3, ADNP, SREK1, ETFA, SLC37A4, NT5C, MFF, RRN3, RCC1, MBNL2, NDST1, EMC6, RAP1GDS1, HNRNPUL1, TRERF1, ANKHD1-EIF4EBP3, CRACR2B, FAM89B, DEPDC1, FDPS, PUS1, ADA, C20orf96, CERS2, CHAC1, AEBP1, TAF1C, MEF2A, IRF9, COX5A, RPLP1, ALKBH2, RPL22L1, CA1, CYRIB, PAM, APEX1, ZNF471, ERBIN, ISL2, BAZ2A, MEPCE, CCDC137, NAA50, FBXO4, ARHGAP9, PRR3, RMDN1, PPP4R3A, PFN2, CLEC16A, TOR1AIP2, RPLP0, RIC8B, DTWD1, BMP8A, ALDOA, UQCC6, DNMT3B, ZBTB7B, TSPAN31, RBCK1, GON4L, RAPGEFL1, SINHCAF, YY1, GPBP1L1, METTL3, SCARB1, CSNK1A1, STAU1, CCDC169-SOHLH2, URI1, BORA, MACROH2A1, EPB41L2, APRT, WNK1, ABCG1, SCNM1, RAB29, NME4, UNC119, TRA2B, TRIM37, MED24, INTS14, BPTF, ARIH2, EIF4G2, TMEM89, WSB1, PAN3, NDUFV1, TMEM94, IPO9, CHCHD7, IDH2, ZNF410, TMEM126B, ANKRD40CL, FBXL6, TNRC18, CERS4, MORF4L2, APLP2, B4GALT3, NPIPA5, SLC25A19, GYPA, MYZAP, MAPK8, BOD1L1, EIF2B5, COASY, DCTD, SYTL1, SFSWAP, CNRIP1, TACC1, NENF, LGALS3, ABHD4, REX1BD, DRG1, RAD54L2, PDLIM2, TRA2A, EIF4B, DNAJA4, MTMR14, DNAH3, NUDT8, MARK2, EXOC7, ADGRE5, KARS1, PIM2, MAX, PCM1, SLC35B1, COX6C, SLC25A17, EAF2, STX5, DMAC2L, USP33, ANKRD49, LDLR, CHN1, MICAL1, ARL16, MTHFD2, CIZ1, NAGK, ATP5MJ, RBM39, UQCC5, HOXB3, GTF2A2, UHRF2, MEIS2, TBC1D23, CENPN, BTN2A1, LDHA, BRD2, GHDC, BID, CTNNB1, YDJC, MUS81, MPV17L, SRRM1, FARSB, ALS2CL, PSIP1, CEBPZOS, SS18, ZWILCH, AKT1, CLNS1A, TARS2, CSNK1D, DDX5, RNF24, UBP1, PRSS53, CCDC25, METTL6, DNAJC4, ADGRG3, TCF3, MSTO1, RAP1B, DCXR, IRAG2, SIRT3, CCT7, LIPC, COX16, DGCR8, CEP95, ANXA5, NKRF, PRICKLE1, EEF1D, HIRIP3, SLC5A6, SENP5, SEC23B, MED15, NLRP1, ZFX, RAD51C, ADCY3, DNMT1, RPL10A, BLOC1S6, BCL2L13, NAB1, SPATS2, RPL13, ASTE1, CTBP2, LUZP1, SNX17, HNRNPDL, VPS29, SLC25A37, ZFAND5, CARS1, HRAS, EWSR1, ATP6AP1, TMEM263, LYRM1, AKAP10, DDX41, CDK4, KNTC1, NTRK1, SLC75A1, NDEL1, MARCHF2, SPNS2, PLCB2, IKZF3, BCS1L, MTURN, UFSP1, NCOR1, PHLDA1, SLC29A2, GATAD2A, SLC25A36, ANKRD10, PPM1M, COX15, SF1, PIGT, HAGHL, LIME1, IDI1, PROS1, RRM1, C6orf89, WBP1, HAX1, LIMCH1, ENTR1, GRTP1, MFSD11, CALML4, DBNL, DAXX, EED, RDH13, ATXN2L, YIF1A, MRPS21, AKIRIN1, CCDC167, TICRR, RWDD2B, TMEM230, EIF4EBP3, CCS, TSPAN32, IRF3, LTBP3, PRKAR1A, IRF5, RAB34, DSC3, EIF2A, MAP4K4, CSDE1, ASMT, TLCD5, IFFO1, OXA1L, MRPL52, RRBP1, CKLF-CMTM1, ZSCAN32, ATP5F1D, TNIP1, VAPA, SRSF6, CLK2, WDR6, HMG20B, TOMM6, IMP4, FLNA, FREM1, MATCAP1, CANT1, C6orf136, CENPV, EBPL, PAXX, USPL1, NUDT16L1, RFC5, HIPK3, CHRNA3, DDX11, CEP20, ORAI2, PTRH2, PPP1R35, CCDC81, CHCHD4, TRPC1, GOLIM4, BCKDK, RTN4IP1, RNF34, TOLLIP, GTF2H2C, PEA15, MCM3AP, CIAO2A, ITGB4, DEF6, CPSF6, TMEM218, KIFC3, C18orf32, KMT2E, AAMP, PHF1, ITGB3BP, DMAP1, RPS9, ARID1B, FGFR1OP2, PCNX4, OGFOD2, UBA1, PICALM, ACRBP, TRIM65, ATE1, CARD8, NUDT22, GUF1, HBS1L, HINFP, ZBED11, LETMD1, NT5C2, TOR2A, EDF1, RPS24, TMEM127, SRSF7, FIGNL1, TMCO1, PRR19, HNRNPAB, EXO1, QRICH1, MCTS2, PUM2, HMGA1, H2AZ2, METTL9, DZIP1, RAD51, HNRNPC, BSDC1, ABCB7, PPCS, GAPVD1, INTS12, MYNN, KLHL42, HNRNPD, TPM1, RGL2, KLC1, SACK1A, CENPT, MCM3, DDX39B, POLL, CDKN2AIP, PARK7, ADARB1, GLB1, ANKRD13D, KANSL3, ANKRD17, ARPC1B, ARMCX6, JTB, PCID2, C2CD2L, JMJD4, MPIG6B, HYI, SERPINB1, SRSF1, TRPC4AP, RNH1, MMP21, FANCI, ILF3, MAGOHB, CLCN7, TCOF1, SPHK2, SLC7A6OS, PABPC1, CS, SLC30A5, SYNRG, HNRNPL, NFE2L1, TRIT1, NOC2L, PREPL, ZMIZ1, NRM, CIB1, TACO1, BCAT2, COPE, SAMD14, CYP2R1, INO80E, RNF44, CD164, CELF2, PDCD6, YWHAZ, TAPBP, SEC31A, ZZZ3, RAD54L, ABHD14B, UPF3B, SETD5, PRRT2, C1D, SRP14, DIAPH1, AP1G2, CMTM7, PIGF, ARHGEF10, MCM8, SCRIB, WDR44, TSSK6, NFATC4, ZNF639, SON, LCLAT1, MCCC1, TMEM39B, HLA-DMA, RTN4, RPS2, NRF1, CUL2, SAP30BP, GTPBP6, GINS3, MINDY3, ZMYND8, THTPA, P4HB, SIGIRR, CLINT1, KAT5, MXRA7, ITGB1BP1, BCL2L1, TAF6, AMIGO3, MRPL37, B4GALT4, DAP3, BFAR, CLASP1, TMEM126A, PRRC2B, ITGB1, TIMM8B, TRIP12, SLC39A2, NUP85, TRIM33, PSMA3, POLB, PCNP, N4BP2L1, SFXN1, ACIN1, TIPIN, CCDC14, DOK1, R3HDM1, RBM12, CFL2, NIT2, ZDHHC6, OSCAR, SCP2, TASOR2, WARS1, PFDN5, U2SURP, CLDN19, EIF3E, DDX17, PLOD3, SLC25A28, FAM135A, SYVN1, ALDOC, MELTF, SRSF3, ATG16L2, DNM2, CLEC18B, NAA60, PIEZO1, ZDHHC14, ELF2, MEX3D, GFI1B, ZNF839, PTPRF, RPS21, RUNX1, SLBP, STAT5A, NFKB2, CHTOP, MSS51, QTMAN, MYB, RFFL, PAQR4, SMARCA4, NCKAP5L, ANAPC16, EIF2AK2, REPS1, SDAD1, SLC25A3, EIF1, MGA, UTS2, AAGAB, CTNND1, RNASEH1, MICAL2, MS4A3, BARD1, EIF4G1, HYOU1, STAU2, GUK1, FKBP8, LRP8, ZNF142, CD300A, CYP11A1, FAM193B, SGSM3, ACP1, PRDX1, ADPGK, ZNF207, BPNT1, NCOR2, ISOC2, DIP2A, OCIAD1, MYL9, RHBDD2, LAMP2, DYRK4, ZMYM2, ZDHHC20, GTPBP2, IFRD2, TNFAIP2, ROBO3, MYO1G, PPHLN1, HNRNPH1, GNPAT, AHSA1, OXSM, SSBP1, CCNL2, INTS6L, HBQ1, CHD4, CDK5RAP3, LST1, DGAT1, PIGA, EIF5B, PSD4, ELOC, KLHL8, CDK10, TM7SF2, GNL2, ERP29, RBM3, GGA3, DDX19A, DPAGT1, CCDC106, ALAS1, JRK, RSRP1, TCEAL8, ATG9A

Column: 41467_2019_12518_MOESM10_ESM.xlsx-Erythroid_Gene_Sets-CD34-BFU_UP
Caption: (Fig. 3c, d), similar to LMO2-KO (Fig. 3d, Supplementary Fig. 1b, c, Supplementary Data **7**)  Supplementary Data 7
Genes (333): DLC1, RFC4, ERGIC2, GYPB, CISD1, SPAG5, DARS2, CLC, TRIB3, CIMIP2A, SCD, ZNHIT2, IKBIP, SPC25, NUP50, METTL18, MND1, BUB1, MAT2A, SLC39A11, KLF1, ORC6, VRK1, SKA2, CBY1, C9orf40, NFE2, CCNF, GLRX2, MIX23, TMEM60, DYNLL1, FEN1, NCAPG, PLK1, CARS1, HSPA1A, COA3, CISH, FAM50B, PCNA, GGCX, PUM3, CMSS1, IGFBP2, TBK1, SLC25A17, PPME1, SDHAF1, NOG, SLC16A3, CYP51A1, RACGAP1, DDX23, ZNF638, ANKS1B, MITD1, LPCAT4, CDC20, APOBEC3B, MRPS6, UBE2T, MAGEF1, NR2F6, CHST12, THRAP3, GAL, TOR4A, BLOC1S3, PAFAH1B1, WARS1, KIF11, PLD6, CTCF, C8orf76, SAYSD1, IGF2BP1, CENPF, C1orf35, MYH10, DHRS7B, GINS3, CETN3, ANKRD27, TIMM21, C14orf119, API5, SAC3D1, CLMB, RNF185, TMEM177, BBIP1, SLC1A5, SAPCD2, TOP2A, CHST14, CHAF1A, PTTG1, FSAF1, GART, PTRH2, TASL, PKMYT1, CDK2AP2, AARS1, FAHD1, CHCHD1, HJURP, CCNB1, PRC1, LEO1, EXOSC3, ATP6V1D, ALAS1, EXO1, PET117, MTRES1, TIMM29, TPX2, RRS1, MRM2, TMEM186, LRR1, PSRC1, SELPLG, TMEM97, CDCA3, CDK1, DHRS3, LYSET, MRFAP1L1, BIRC5, PYGO2, RNF34, MRPL17, CEP55, LXN, UHRF1, FAM89A, CCDC51, CDC7, CENPA, THOC1, THAP7, IWS1, TRIP13, DEPDC1B, NCOA5, SLC71A2, MPHOSPH10, ELOVL6, MGST2, SLC27A2, EIF5B, HES6, PEX11B, MAGOHB, HSPA1B, POP7, PIM1, FOXM1, VPS26A, THOC3, ACTL6A, ESRRA, MKKS, VKORC1L1, BUB1B, RRM2, NCBP1, WNT5B, SLC40A1, TRNT1, FADD, SKA1, METTL13, MRPL34, KCNE3, CAPZA1, NDC1, SNRNP40, WDR89, SLC45A3, TSFM, AURKB, FAM171A1, KIF2C, CDCA5, APOE, HBD, CENPW, EED, TEFM, LPCAT1, RNASE2, ANK1, RIDA, DSN1, TRIM21, COA5, GFI1, MED8, RHEX, RPL26L1, OXSM, MKI67, CHAC1, HPDL, RPP25, C16orf54, CHCHD4, COX17, SMC4, GYPE, TTK, FBXO4, MRPS28, DOHH, MTLN, CCNB2, SOCS1, PANK2, MED18, TMEM223, CDC25A, DBP, CDCA8, SCAF4, TIPE2, ATP6V0E1, HDC, RAD51, CHERP, MRPL39, IDH1, LENG1, ALDH1B1, SKA3, HAUS8, IPO8, GON7, C11orf24, ALKBH4, TTC4, ZC3HC1, PSAT1, CEBPD, PAAF1, ZFYVE21, CSE1L, SHMT1, NIF3L1, CRYZ, TMEM41B, PRG2, PIGC, RIOX1, CDKN3, MLLT1, MESD, TOP1, PPCS, PMP22, CCNA2, NARS1, FAM110A, SLC16A1, MINPP1, TP53RK, RMI2, PPP1R8, COQ3, BATF, ARPC1A, EPX, WDR75, LPXN, MLEC, ELP4, SLC43A3, ZWINT, KIT, PHGDH, PDF, KIFC1, CKAP5, RAD54L, GMPR, CBS, MRPL57, CCDC127, MRPL18, MCU, CSTF2, VTA1, NDC80, S100A11, GPN3, LCORL, HS6ST1, TXNDC15, IMP3, TMEM203, RHNO1, NUF2, SURF6, ALOX5AP, PAGR1, ATAD2, AUNIP, MRPL27, PPIL1, NEK2, AURKA, PSMG1, MRPL35, BACE2, CEBPA, FUCA1, KIF20A, ASS1, ASNS, H2AX, STIP1, REEP4, UBE2C, HMGB2, RAB10, ANPEP, YIPF4, TMT1A, KNSTRN, RRP8

Column: 41467_2019_12518_MOESM10_ESM.xlsx-Erythroid_Gene_Sets-CD34-BFU_DOWN
Caption: (Fig. 3c, d), similar to LMO2-KO (Fig. 3d, Supplementary Fig. 1b, c, Supplementary Data **7**)  Supplementary Data 7
Genes (423): IRF2BP2, MDK, ABLIM1, UBC, ALKBH7, RAB33A, TAMALIN, KLRB1, ACY3, NXF1, MVP, RNF11, STK17B, RNF19A, BCL3, IGLL5, NR4A1, PARP10, RPL30, MXI1, BCL11A, GSTM1, ZYX, RPS15A, TWF1, RPSA, NINJ1, PELI1, ZP3, AVP, CTSF, CTSS, PER1, COQ10B, LATS2, CIRBP, FOXO1, GNAQ, EREG, TRIB1, LST1, RPS27, SIRT2, FEM1B, BTBD3, ZNF280D, PTK2B, SKAP1, GPSM3, PPTC7, TNFAIP3, SMIM24, CBX4, RAMP1, DDX3X, CCNT1, TGFBR2, CD9, ISCA1, IDS, HDIP1, SLC35D2, ACO2, SBDS, CDKN1A, MMP28, TFB2M, YTHDF3, S100A9, ZNF394, C1orf54, GGTA1, ZNF331, CXCR4, THBS1, GSTM2, TAPBPL, RBBP6, ZBTB21, PLAUR, CSRNP1, SPOCK2, IER5, FOSL2, CCNI, JUN, AKIRIN1, SKI, RIPK2, ID2, ELK3, CYTH4, BNIP2, BIRC3, ZFP36, PDE4D, JUP, MAPKAPK2, PGGHG, CLEC3B, TRAPPC6A, G0S2, MBOAT7, HOPX, APEX1, H2BC21, SATB1, BTBD6, NR4A3, SERTAD2, FCN1, PARP16, TSPYL2, RBM38, CLEC7A, HLA-DQB1, SEPTIN6, SFXN3, LATS1, GNLY, CXCL8, BCL6, KDM1B, HIF1A, ISG20, C5AR1, TP53INP1, PLAGL1, CD3E, DPH1, CD79B, MAL, CREBRF, HBP1, RELB, ABHD17B, PLAAT4, PPP3CC, IL32, PDZD8, GPR183, SMIM11, NAMPT, FYTTD1, TIPARP, STK17A, BTG1, MAPK11, ZNF134, PARP6, TGFBRAP1, GRINA, ACADM, MSRB3, FOSB, LPAR6, PLEKHM2, TMBIM1, IPO4, BIN1, HBA1, DUSP5, MICOS10-NBL1, SMIM3, P2RX4, JUND, SLC2A3, TNFRSF14, TNFRSF21, C1QTNF4, KLF3, HYI, CACFD1, AMT, FPR1, RPS29, MYLIP, DUSP15, STIM1, CARD19, HLA-DOA, IFITM1, FXYD6, CORO1B, TPM2, NRIP1, PABPC1, UBALD2, MAPK3, TNFSF10, UCK1, BTG2, CD34, NR1H2, KLHL15, RPL10, BCL2A1, NLRP3, PDE4B, USPL1, STMN3, PF4, BEX1, TSC22D3, LRRC8A, ZBTB1, ARL4C, ZNF586, PIM2, HLA-F, LYSMD3, PDK2, MGLL, VAMP2, ADGRG1, IFI30, IGSF8, CNST, RAMP2, KLF6, MEX3C, UBB, MSI2, IL18, LYPLA1, CD83, EPSTI1, PPP4R2, TUBA1A, SRSF5, FHL1, RELA, CD14, ELN, MAFF, IGF2, SPINK2, FMNL1, MSL2, CCL5, HLA-E, TMUB2, CREM, LYRM9, OSER1, MIDN, HBEGF, SIK1, NFKBIZ, RP2, RHOB, TPPP3, MED17, GABARAPL1, RPS18, CRTC2, CLK1, TMEM91, RUNX1, ARL5B, SAT1, OTUD1, SEPTIN5, FLOT2, TSPYL4, TFPI, TAF7, H2AC6, NUDT16L1, PPP1R2, CD79A, PPM1F, SORBS3, UNC119B, NR4A2, ATG16L2, GIMAP2, SCRN2, GNA15, ARID5A, GBP2, KLF10, CCNL1, YPEL5, PNMT, PCGF5, CRHBP, HBA2, BAALC, TCTA, PMAIP1, CD40LG, PIK3R1, RHOH, WDR13, NFIL3, CD68, NDEL1, RPL10A, STX16, ACRBP, BACH1, FGR, JUNB, TMEM243, RGS1, SPRY1, MED26, PTMS, MYL9, GNAI1, BCKDHB, GBP4, MCL1, KCTD20, PTP4A1, CEACAM4, ATF3, VPREB3, ZNF256, ZNF267, MICAL1, RGL2, LPAR2, PNPLA8, ZFAND2A, CALCOCO1, RBM4, DYNLL2, PNRC1, LAPTM4A, ZNF548, BCAS4, RBM3, BST1, B3GNT5, NR1D2, FAM13B, TSPAN2, WSB1, ZMYM5, SHFL, HLA-DQA1, PCED1A, NPR3, RIOK3, ITM2C, PLEKHF2, RIT1, DOK4, CA2, TOX, PFKFB3, KLF2, RBM7, TUBB4A, MAP3K8, KANSL1, EAPP, MSRA, XRN2, RBPMS, FAM124B, HOXA5, CAPN2, ETS1, KBTBD2, CXCL16, MPL, MAPRE1, FOSL1, HLA-C, OPTN, JAK3, ANXA6, ID3, NFE2L2, CD69, MTARC2, PPP1R15A, DCP1A, AZIN1, SERF2, FAU, SPARC, NCK1, ZNF496, GRAMD1A, DUSP2, PPBP, PTGER4, LTB, APH1A, ZNF711, IFI27, GP9, SOCS3, CYTIP, CD33, RSBN1, MZB1, DENND5A, ARMH1, BTG3, FCAR, RBM39, JOSD1, CD3D, NFKBIA, DNAJB6, AKR1B1, RGS2, AOAH, MLLT3, CSGALNACT2, PRKCH, PLSCR3, SPTY2D1, ELF1, SDE2, FBXO33, S100A8, PIK3IP1

Column: 41467_2019_12518_MOESM10_ESM.xlsx-Erythroid_Gene_Sets-BFU-CFU_UP
Caption: (Fig. 3c, d), similar to LMO2-KO (Fig. 3d, Supplementary Fig. 1b, c, Supplementary Data **7**)  Supplementary Data 7
Genes (158): EPHB4, TSPAN13, RFESD, GET3, LDLRAD3, SMG8, APOBEC3C, ACADM, DNAJC6, NDEL1, OAT, CXXC5, FAM178B, NFE2L2, LRBA, RILP, ERMAP, RSPRY1, CNKSR3, PDZD8, GMCL1, LYZ, B3GALNT1, CD36, MTHFR, LDB1, RBL2, ID2, PHF6, CCNI, DDX21, LUC7L2, HBG2, GNAQ, ACO2, GALE, ELF1, ZW10, PRDX2, ADAM10, PKLR, ZBTB35, RHAG, DYRK3, TGM2, ELOVL5, ALAS2, DCK, SPTA1, XRN2, ITGA4, NMU, IPO11, TBCE, WASHC5, MYC, EPB42, LRRC40, MIPEP, PLEKHF2, CTSH, ITGB1, FUBP3, SDC4, CDH1, TRAK2, NUP153, ACP5, KCTD20, PIP5K1B, ATP13A3, MORC3, COG8, DNAJA4, PIP4P1, SCPEP1, FEM1B, APOE, ESCO2, DPH1, IPO4, EPCAM, LEPR, UBXN10, EPSTI1, LMNA, CDK8, STT3B, GLB1, RPL7L1, NCS1, UHMK1, XK, TFR2, SIRT2, LGALS3, ATP7B, PPP4R2, ALAD, NUP155, SAMHD1, LYPLA1, TFRC, HSD3B7, HMMR, EIF2B2, GTF2H3, CAST, S100A8, DES, CRK, EPB41, A4GALT, NID1, CAT, BAG2, PLEKHM2, SMIM1, IRF6, PBK, SCYL2, CA2, SKIC3, AHSP, RHOBTB3, TUBB2A, ABCB10, RAD21, MGAT3, HBG1, FECH, TFB2M, RCN2, HECTD1, FLOT2, C11orf21, CLEC10A, NR1H2, PDCD10, TMBIM1, SRI, HBE1, S100A9, MELK, LBH, PPOX, KLF3, HBB, CCDC71, KAT5, ADD2, CTSL, SERPINF1, DAG1, RBBP4, SPDL1, CORO1B, GCLM

Column: 41467_2019_12518_MOESM10_ESM.xlsx-Erythroid_Gene_Sets-BFU-CFU_DOWN
Caption: (Fig. 3c, d), similar to LMO2-KO (Fig. 3d, Supplementary Fig. 1b, c, Supplementary Data **7**)  Supplementary Data 7
Genes (438): EPX, RAMP1, RPS19, SCHIP1, MT2A, COPRS, DNLZ, ATP5F1E, TMSB15B, TNFSF13, CMTM3, GFI1, SKA2, ZNF580, RCSD1, XBP1, RPL12, TTLL1, NDUFC1, CLSTN1, TNNI2, SAT2, PPIH, XTBD1, CD7, GYPB, DHRS9, C19orf38, SLC2A5, TMEM205, EEF1D, LAGE3, GNG11, U2AF1L4, FLI1, B3GAT3, VAMP2, RPL35, RAB32, PYCARD, SELL, KCNE3, UBA52, MTRES1, BSCL2, ATP5MF-PTCD1, ATOX1, CHCHD10, NDRG1, IFI6, TCEAL4, NENF, STX8, FAM174C, BEX2, RPL11, RPL34, DUSP23, HRAS, PTAFR, MZT2A, CCND2, UBALD2, GPATCH4, ANKS1B, AURKAIP1, DUSP1, CD34, AGPAT2, SOCS1, MS4A3, DEPTOR, DNMT3A, HSH2D, CHST13, TMEM256, ETV6, MARCKS, COX17, BCL2L2-PABPN1, RPL22, PFDN2, C1orf54, DUSP10, ARHGDIB, TMEM134, SEC61G, IMPA2, TCEA2, TTYH3, TIPE1, HIGD2A, RPL26, AIF1, CSF3R, UPK3BL1, CAVIN1, SOX4, NDUFA3, RPL36A, NOG, VAMP8, ARHGAP25, RMI2, IRF5, TARP, AAMDC, PARL, ZNF593, RAB3D, BEX3, ITGAL, PTMS, SEMA4A, CD300A, TNFAIP8L2-SCNM1, SS18L2, LSP1, DEMA1, TRAPPC5, PDF, AZU1, RPL38, STAC3, NEK6, MPO, MED18, BST2, PROM1, MKI67, GSTP1, GSN, FOS, ZNF695, PRG2, HFE, RPL9, DPM3, ATP5ME, LRMDA, HSCB, ZNF444, DDT, PRSS57, CLC, FIZ1, CRABP1, METTL26, RNASE2, MRPL57, GGCX, COX14, HSPB1, BAALC, BCL2, TMA7, LAIR1, SIGIRR, LPXN, CRYGD, NOPCHAP1, RBM14-RBM4, NFATC1, CPXM1, MFAP4, ACTG1, CLEC2B, NDUFB1, CHST14, DNAJB2, COA3, EAF2, RPS25, GATA2, ELANE, ATP5MC2, ITGA5, IFI27L2, TSC22D3, CCDC167, TCEAL3, LOXL3, COX6C, LSM4, RPLP2, GTF3C6, SLC39A4, SEC61B, FKBP2, VHL, MAGEF1, MPIG6B, MFSD12, SNRPF, SRP14, TSPAN3, CASP1, TIE1, SLC45A3, JUND, RPS6, YPEL3, CLEC11A, PTPRCAP, FNDC10, RPL17, CCDC73, KRTCAP2, EVI2B, CD74, COMMD6, JTB, NDUFAF8, ANPEP, PWWP2B, MARCKSL1, BEX1, PRTN3, RRBP1, SLC75A1, MAP4K1, HOXA9, SPNS3, VIM, BBLN, PDE6G, CD37, LY6E, PAXX, RPL37, PET100, GMFG, ATP8B4, EGFL7, RPL27A, PPIB, H2BC12, RASGRP2, CEBPD, GAMT, LAT2, SH3BGRL3, RPL21, ATP5PF, FXYD5, RUNX3, MEIS1, LSM3, ZNF358, PIN4, DDAH2, COPS9, PHKG1, GGCT, PTGDR2, RPL13, CD300LF, LGALS1, GSTM5, SNRPA, MDK, SSR4, CHCHD7, LST1, B3GAT2, SIRPA, EMC6, HOXA10, WAS, MACROH2A1, PSMB9, HYAL3, SERPING1, JAK3, PRRC2B, BLOC1S3, FNBP1, SLC1A4, FBLN1, CALHM6, PSENEN, CXCR4, LPCAT1, QSOX1, BRICD5, LCORL, TPM4, CMTM7, NKG7, NDUFA2, TLNRD1, SH3BP1, RPL39, CD52, TXNDC17, RPL36AL, SASH3, RPP25, CDIP1, MLLT11, CERK, WDR83OS, UQCRB, NECTIN2, CDKN2D, BTG1, HAVCR2, NRM, MFAP2, DPYSL2, BATF, EEF1AKMT1, SH2D3C, PARVG, INPP5A, ATP5MJ, CLEC12A, GPX7, LMO4, RNASEK, NPDC1, CAPN12, ATP5PD, RPS24, ZNF579, LY86, VAMP5, DIPK1B, BCL7C, CPA3, CMC4, RPS20, PLEKHO1, ATP2A3, DOC2A, C1QTNF4, SUSD3, ISG15, KCNAB2, SAC3D1, CRIP1, MLLT1, TIMP2, HCST, WDR54, HINT1, SMIM3, TBC1D10C, CKB, CD79B, BRK1, EVA1B, LITAF, S100A11, ALOX5AP, TMEM219, SPINK2, A1BG, RNASE3, NICOL1, UBE2C, RARA, KDELR1, HMGN3, TIPE2, HPGDS, DBN1, CIMIP2A, C1orf162, PLAAT4, CLMB, H2AX, PRAM1, NPW, CEBPA, HSPA1A, S100P, SNRNP35, ATP6V0B, HMGN2, ADA2, CAMTA1, SVOPL, MZB1, ICAM3, TAPBP, RFLNB, GAPT, GADD45B, NAT14, ALCAM, LTB, MANF, IFITM2, CITED4, RPL13A, ALDH1A1, ACTB, LAMTOR4, LSM5, CEBPB, HLA-A, MRPL47, RTL8A, GABARAP, IGFBP2, C16orf54, RHEX, SERPINB1, TMIGD2, MYO1F, NAA38, RASSF2, FOSB, TMSB10, NRGN, HPCAL1, NMB, SCAND1, PTTG1, CTSG, PECAM1, TMEM91, GYPE, SMIM24, SRGN, STMN1, RABAC1, BLCAP, CLU, IGLL1, CDK2AP2, TRIR, SMCO4, NFKBIA, ZNF688, BASP1, IFI16

Column: 41467_2019_12518_MOESM10_ESM.xlsx-Erythroid_Gene_Sets-CFU-Pro_UP
Caption: (Fig. 3c, d), similar to LMO2-KO (Fig. 3d, Supplementary Fig. 1b, c, Supplementary Data **7**)  Supplementary Data 7
Genes (122): PLEKHH3, DAAM1, ZBTB7A, TLCD4, TJP2, PTPN23, PIEZO1, ZFPM1, ABCA7, SPTA1, GIGYF1, RAB3IL1, ATN1, SNX22, PHOSPHO1, REXO1, IQSEC1, SPTB, EHBP1L1, GAS2L1, SLC25A37, BTG2, PCSK9, TCOF1, GYPB, SLC16A9, CEP152, ASAP1, POLR2A, SETD1A, MUC1, ATAD5, FAXDC2, WIPI1, RIPOR1, MYH10, MFHAS1, VHL, IL40, MAVS, SLC10A4, MYH9, PHRF1, CRACD, CPT1A, COL18A1, HBA2, ATAD3B, ADD2, SLC4A1, LENG8, CA1, MINK1, NCOR2, LRP1, TET3, MDN1, FASN, RECQL4, RGCC, ACHE, CENPF, CNN3, DOT1L, HBA1, ACSBG1, KAT2B, SRCAP, CAPRIN2, NCEH1, OSBP2, SPEN, DMTN, SLC25A21, AK1, HBZ, PRRC2C, SLC6A8, HMGCS1, CLASRP, CD36, DDN, TONSL, ALAS2, CTTN, STRIP2, ATP1B2, SEC14L4, KANK2, MLXIP, PPP1R15A, CIC, KRT13, GYPA, PPP2R5B, RPSA2, EPB42, EP300, AQP1, ANK1, GYPE, HCFC1, PRRC2A, GOLGA4, SRSF5, RAP1GAP, GATA5, HBM, ANKRD12, NUMA1, LTBP1, GATD1, ST6GALNAC4, ARHGAP23, CABIN1, CIT, MICALL2, HEMGN, DNAJA4, MKI67, SPHK1, SRRM2
